Paper: PMC9968238
Source: Rummagene, which extracts columns of genes from supplementary tables. Genes are given as human symbols even where the study used another organism, and not in the table's order.

Column: ijms-24-03181.nxml--Host_Gene_Name
Caption: We next focused on seven circRNAs (**Table 1**)  List of circRNAs analyzed in this studyCARHSP1RHOBTB3CORO1CZNF124SMARCA5NAA35PSME3SLC8A1DLC1
Genes (9): DLC1, NAA35, PSME3, CORO1C, RHOBTB3, ZNF124, SLC8A1, CARHSP1, SMARCA5
